Source: Rummagene, which extracts columns of genes from supplementary tables. Genes are given as human symbols even where the study used another organism, and not in the table's order.

Genes (1350): ABCA5, ABCB1, ABCC5, ABCF1, ABHD5, ABHD8, ABI3, ABLIM3, ACAA2, ACADM, ACO1, ACOT8, ACSL1, ACSL5, ACTN1, ACVR1B, ADA, ADAR, ADARB2, ADD3, ADK, ADPGK, ADRB2, AEBP2, AFG3L2, AGA, AGPAT2, AGTPBP1, AHCYL1, AKR1B1, AKR1C4, AKR7A2, ALCAM, ALDH18A1, ALDH3A2, ALDH9A1, ALDOC, ALG9, ALKBH5, ALPK1, ALPL, ANK3, ANKAR, ANKRD9, ANPEP, ANXA11, ANXA2, AP1B1, AP1S1, AP2A2, AP2B1, AP2M1, AP4M1, APBA2, APLP2, APOBEC3F, APOBEC3G, AQP10, ARF3, ARFGEF1, ARHGAP11A, ARHGAP17, ARHGAP21, ARHGAP26, ARHGAP9, ARHGEF11, ARHGEF18, ARHGEF3, ARID1A, ARID3A, ARL1, ARL16, ARMC6, ARRB2, ARRDC3, ASCC1, ASGR2, ASPH, ASTE1, ATF1, ATF5, ATG10, ATG16L2, ATG9A, ATP11B, ATP1B1, ATP6V0A1, ATP6V0B, ATP6V0E1, ATP6V1C1, ATP8B2, ATXN10, AUTS2, AVEN, AXIN2, B3GNT5, BAG1, BASP1, BATF2, BAZ1A, BAZ2B, BCAP29, BCAS4, BCL10, BCL2A1, BCL7B, BCL9, BICD2, BIRC2, BLCAP, BLVRA, BMP6, BNIP2, BRD2, BRD7, BRD9, BRI3, BSG, BST1, BTBD1, BTBD10, BTBD6, BTBD7, C1QC, C3, CAB39, CACNA1E, CACNA2D2, CACNB3, CACYBP, CALM1, CAMK2D, CAMTA2, CANT1, CANX, CAPN12, CAPZA2, CARD11, CBL, CBLB, CBLL1, CBS, CBX6, CBY1, CCDC57, CCL28, CCNC, CCND1, CCPG1, CCR7, CCT4, CD160, CD1E, CD2, CD200R1, CD247, CD300A, CD3D, CD3G, CD59, CD6, CD69, CD7, CD81, CD83, CD86, CD8A, CD96, CDA, CDC16, CDC34, CDC37, CDC42SE1, CDC50B, CDIPT, CDK4, CDK6, CDK9, CDKN1B, CDKN1C, CDKN2B, CDKN2D, CDS2, CDV3, CENPB, CEP63, CETP, CFL1, CHD4, CHD7, CHN1, CHRNA10, CIAO1, CIB1, CIRBP, CKAP2, CKAP4, CLCC1, CLCN3, CLDND2, CLEC1A, CLEC4D, CLIC3, CLIC4, CLIP2, CLK4, CLN6, CLTB, CNDP2, CNFN, CNIH2, CNN3, CNOT2, CNOT3, COL9A2, COLQ, COMT, COPA, COPE, COPS6, COPS7A, COPS8, CORO1C, CORO7, COTL1, COX10, CPA3, CPNE5, CPSF4, CRAT, CRBN, CREB5, CRLF3, CRTAP, CRTC2, CRYZ, CSE1L, CSF1R, CSF3R, CSNK1E, CTDP1, CTH, CTLA4, CTSD, CTSK, CTSO, CTSW, CUL1, CUTC, CWF19L1, CX3CR1, CXCR4, CXCR6, CXXC5, CYB5R1, CYB5R2, CYB5R4, CYBA, CYFIP2, CYP27A1, CYP4F3, CYTL1, DAAM1, DAP, DAPK1, DBR1, DCK, DCP2, DCTN2, DCTN4, DDHD2, DDIT4, DDX19B, DDX46, DENND3, DENR, DET1, DEXI, DFFA, DGAT1, DGCR2, DHRS3, DHTKD1, DHX15, DIP2B, DISP1, DMAP1, DNAJA3, DNAJC3, DNAJC5, DNAJC8, DNM2, DNM3, DNMT1, DNTT, DOCK2, DOCK8, DOCK9, DOK3, DPP7, DPYSL2, DPYSL4, DSC2, DTWD2, DUSP10, DUSP19, DUT, DYNC1I2, DYNLL2, DYRK2, E2F3, EAF2, ECHDC2, ECSIT, EDEM1, EDEM3, EEF1A1, EHD1, EI24, EID3, EIF2AK4, EIF4EBP2, EIF4H, ELK4, ELOF1, ELP3, EMP1, EMP3, ENO1, ENPP4, ENPP5, ENSA, ENTPD1, EOMES, EPHB1, EPHX2, ERCC1, ERCC5, ERGIC2, ESRRA, ETS1, EVI5L, EVL, EXOC1, EXOC6, EXOSC1, EXOSC10, EXOSC2, EXOSC6, EXTL3, F13A1, F2RL3, FAM111A, FAM3B, FAM3C, FAM43A, FAM8A1, FANCE, FASLG, FASN, FASTKD3, FBL, FBLN5, FBXO21, FBXO3, FBXO32, FBXO38, FBXO8, FCAR, FCGR1A, FCHO1, FCHO2, FCRL3, FEM1C, FEZ1, FHOD1, FIS1, FKBP11, FLII, FLOT1, FNDC3A, FNTA, FOLR3, FRY, FSTL4, FUBP1, FUBP3, FUCA2, FURIN, FYN, GAA, GAB2, GALNT12, GALNT3, GALNT6, GALT, GAPVD1, GATA3, GATAD2B, GBA2, GCA, GCH1, GEMIN4, GFOD1, GFRA2, GGA1, GGT1, GHITM, GIMAP1, GIMAP4, GIMAP6, GLCCI1, GLG1, GLO1, GLRX5, GLUD1, GM2A, GMCL1, GMDS, GMFG, GMIP, GMPR2, GNA13, GNAI2, GNAI3, GNB2, GNB4, GNG11, GNLY, GNMT, GNPDA1, GNPDA2, GOLGA1, GORASP1, GORASP2, GP6, GPBP1, GPR162, GPR18, GPR68, GRINA, GRK6, GTF2H3, GTF3C5, GTPBP3, GTPBP4, GZMA, GZMB, GZMH, GZMK, GZMM, HAL, HARS2, HBZ, HCST, HDAC1, HEATR1, HECA, HECTD1, HECW2, HERC4, HGD, HIBADH, HIC2, HIF1AN, HIGD2A, HIRIP3, HK3, HLA-DMA, HLA-DMB, HLA-DPA1, HLA-DPB1, HLA-DQA1, HLA-DQB1, HLA-DRA, HLA-F, HMG20A, HMGN1, HMGN4, HOXB2, HOXB4, HOXC4, HPS3, HPS6, HSD17B12, HSD3B7, HSDL2, HSF2, HSPA5, HTATIP2, ICA1, ICAM2, ICMT, ICOS, ID2, IDH3B, IDI1, IER5, IFRD1, IFT38, IGF2BP3, IGSF6, IK, IKBKB, IKZF3, IL12RB1, IL21R, IL23R, IL2RA, IL2RB, IL32, IL4R, ING2, ING3, INPP4B, INPP5A, INVS, IPO13, IQCK, IQSEC1, IRAK2, ITCH, ITGAX, ITGB3, ITGB7, ITPK1, ITPR3, IVNS1ABP, JAK2, KBTBD3, KBTBD7, KCNA3, KCNE3, KCNG1, KCNJ15, KCNK6, KCTD2, KCTD5, KHSRP, KIAA0319L, KIAA0513, KIAA0753, KIDINS220, KIF1B, KIF27, KIF5C, KIFAP3, KIR2DL3, KLF10, KLHDC8B, KLHL21, KLHL22, KLHL3, KLRB1, KLRD1, KLRF1, KLRG1, KPNA4, KPNA6, KRIT1, LAG3, LAIR2, LAPTM5, LAT2, LBH, LBR, LCMT1, LDHA, LDLRAP1, LEFTY1, LEMD2, LETMD1, LFNG, LGR6, LHFPL2, LILRA5, LIMS2, LIN7A, LIPT1, LITAF, LLGL1, LOXL4, LPGAT1, LPIN1, LPXN, LRFN3, LRIG1, LRRC41, LRRC8A, LRRFIP1, LRRK2, LSM10, LSM2, LSP1, LST1, LTA, LTB, LUZP1, LY9, LY96, LYAR, LYPLA1, LYPLA2, LYST, M6PR, MAF1, MAFF, MAK, MAN1C1, MAN2A2, MAN2B1, MAN2B2, MAP1LC3A, MAP1LC3B, MAP2K4, MAP3K11, MAP3K12, MAP3K2, MAP3K8, MAP4K1, MAP4K4, MAPK7, MAPK8IP1, MAPKAPK2, MAPRE1, MARK2, MAT2B, MATK, MBD6, MBIP, MBNL1, MBOAT1, MBOAT2, MCM3, MCOLN1, MCOLN2, MCPH1, MCRS1, MDH2, MEFV, MEGF9, METTL9, MFGE8, MFN2, MGAM, MGAT2, MGRN1, MICAL1, MICAL2, MIF4GD, MINPP1, MKLN1, MKNK1, MKRN3, MLF2, MLLT10, MMD, MOAP1, MOCS2, MON1B, MRFAP1L1, MRPL19, MRPL37, MRPS30, MRPS6, MS4A2, MS4A7, MSH3, MTA2, MTF1, MTFMT, MTHFD2L, MTMR3, MTMR4, MTO1, MTPN, MTSS1, MVP, MXD1, MYD88, MYL6, MYO1E, MYO1F, MYO5A, MYO9B, NAALADL1, NANS, NARF, NAT10, NBN, NBPF3, NCALD, NCF2, NCF4, NCK1, NCOA7, NCR1, NDEL1, NDRG1, NDST2, NDUFA12, NEDD1, NELL2, NETO2, NEU1, NFE2L2, NFE2L3, NFIB, NFKB1, NFKBIE, NFRKB, NFYA, NIN, NIP7, NIPSNAP1, NKG7, NKIRAS2, NLRP1, NME7, NMUR1, NOL8, NPC1, NPL, NPLOC4, NR1H3, NRBP1, NRGN, NSUN4, NT5C, NT5C2, NT5M, NUBP1, NUCB1, NUDC, NUMB, NUP107, NUP214, NUP35, NUP54, NUP62, NUP88, NXT1, OCIAD2, ODC1, OGFR, OGG1, OPN3, OS9, OSBPL11, OSBPL2, OSBPL5, OSBPL8, OSCAR, P2RX1, PACSIN1, PAFAH2, PAICS, PAK1, PAK4, PAN3, PANX2, PAPOLA, PARG, PARN, PARP1, PARP6, PARVB, PARVG, PAXIP1, PCCA, PCMTD1, PCNP, PCTP, PDCD6, PDE5A, PDE8A, PDE9A, PDGFA, PDHB, PDLIM7, PDZD8, PEA15, PELI2, PEPD, PEX16, PEX5, PEX7, PFKFB2, PFKFB3, PGD, PGS1, PHACTR2, PHACTR4, PHC2, PHF11, PHF2, PHF20L1, PHF21A, PHIP, PHTF1, PIGC, PIK3CD, PIK3R1, PILRA, PINK1, PIP5K1B, PJA2, PLAA, PLAC8, PLAU, PLCB2, PLCH2, PLD3, PLEKHA3, PLEKHO1, PLXDC2, PMM1, PMM2, PMPCB, PNPLA8, PNPO, PODN, POGK, POLA2, POLB, POLE3, POLM, POLR2A, POLR2G, POM121, PPARG, PPFIA1, PPIA, PPIF, PPIG, PPIL2, PPIL3, PPM1G, PPM1M, PPP1R12A, PPP1R16B, PPP1R3D, PPP2R2B, PPP2R5A, PPP2R5E, PPP3R1, PPP4R1, PRAM1, PRCP, PRDM4, PRDX3, PRDX5, PREX1, PRF1, PRKCH, PRKCQ, PRKD2, PRMT5, PRNP, PROS1, PRPF4, PRPSAP1, PRR13, PSENEN, PSMB10, PSMB7, PSMC2, PSMD13, PSPC1, PTCD2, PTGDR, PTGDS, PTGER2, PTGFRN, PTGS1, PTK2B, PTP4A1, PTPN4, PTPRCAP, PTPRE, PTPRM, PUM1, PURB, PUS1, PUS7L, PYGL, PYHIN1, QPCT, QRSL1, RAB11FIP3, RAB11FIP5, RAB18, RAB24, RAB27A, RAB32, RAB33B, RAB35, RAB37, RAB5C, RAB8B, RABAC1, RABGEF1, RAD17, RAD23A, RALB, RALBP1, RALGDS, RAN, RANBP3, RAPH1, RAPSN, RASD1, RASGRP1, RASSF2, RASSF7, RBBP4, RBCK1, RBM25, RBM38, RBM7, RBP7, RCE1, RCN2, RCSD1, RECK, RER1, RERE, REV1, RFC5, RFFL, RFXANK, RGMA, RGS2, RHEB, RHOBTB1, RHOBTB3, RHOC, RHOT1, RIMS3, RIN1, RIN3, RIOK1, RMI1, RNASEH1, RNASEL, RNF10, RNF126, RNF130, RNF135, RNF141, RNF149, RNF24, RNF4, RNF40, RNF41, RNPC3, ROCK2, RORA, RPA2, RPL22, RPL27A, RPL3, RPL30, RPLP0, RPLP2, RPS15, RPS16, RPS25, RPS29, RPS5, RPS6, RPUSD2, RPUSD3, RRAGA, RRAGD, RRAS2, RSPRY1, RTN2, RTN3, RUFY1, RUNX3, RXRA, RYR1, S100A10, S100A12, S100A8, SAE1, SAFB, SAMD3, SAMM50, SASH1, SAXO6, SBK1, SCN9A, SCNN1A, SCRN1, SDF4, SDHA, SEC14L1, SEC22C, SELP, SELPLG, SEMA4A, SEMA4D, SENP2, SENP6, SERINC1, SERPINB1, SERPINE2, SERTAD2, SETBP1, SF3A3, SF3B3, SH2D1B, SH2D2A, SH3BP4, SH3BP5L, SHOC2, SIN3A, SIPA1, SIPA1L2, SIRPB1, SIRPG, SIRT4, SKAP1, SKAP2, SLAMF1, SLAMF6, SLBP, SLC12A2, SLC12A6, SLC12A9, SLC22A1, SLC24A3, SLC25A22, SLC25A28, SLC25A3, SLC25A36, SLC25A42, SLC27A3, SLC2A1, SLC2A4RG, SLC2A8, SLC35F2, SLC35H1, SLC36A1, SLC38A6, SLC3A2, SLC40A1, SLC41A3, SLC45A3, SLC45A4, SLC6A13, SLC6A6, SLC6A9, SLC9A8, SLK, SLMAP, SLU7, SMAD7, SMARCD3, SMG7, SMPD2, SNAI3, SNAPC2, SNAPC5, SNIP1, SNRK, SNRPB, SNRPB2, SNX1, SNX13, SNX15, SOCS2, SON, SP3, SPAST, SPCS2, SPHK2, SPI1, SPOCK2, SPRY2, SQSTM1, SRF, SRP9, SRPK1, SS18L1, ST3GAL4, ST3GAL6, ST6GALNAC3, ST6GALNAC4, ST8SIA1, ST8SIA4, STAMBP, STAT4, STAT5A, STAT5B, STK3, STK39, STK40, STRN3, STX10, STXBP2, STXBP5, SUCLG1, SUCLG2, SUGT1, SULT1A1, SULT1A2, SUPT4H1, SUPV3L1, SURF1, SUSD1, SVIL, SYK, SYNJ1, SYPL1, SYT11, SYTL2, TACC3, TAF1A, TAF1B, TALDO1, TAPBP, TAPBPL, TARP, TBC1D10A, TBC1D14, TBC1D20, TBC1D7, TBXAS1, TCEA1, TCFL5, TCIRG1, TCTA, TDP1, TDRD1, TEAD2, TES, TESK2, TFPI, TGFA, TGFBR3, TGFBRAP1, TGIF1, THAP1, THBD, THOC5, TIGD5, TIMP2, TIPE1, TJAP1, TJP2, TK1, TKT, TLE2, TLE3, TLE4, TLK1, TLR1, TLR4, TLR5, TLR6, TM2D1, TM2D2, TM7SF2, TM9SF1, TMCC3, TMED10, TMED3, TMED4, TMEM126B, TMEM134, TMEM14A, TMEM17, TMEM41A, TMEM45B, TMEM62, TMEM79, TMEM87A, TMEM88, TMOD3, TMPO, TNFAIP2, TNFAIP8, TNFRSF10B, TNFRSF18, TNFRSF1A, TNIP1, TNIP3, TOB1, TOLLIP, TOMM22, TOMM34, TOPORS, TOR1A, TOR1B, TOR2A, TOX, TP53BP2, TP53I11, TP53I3, TP53INP1, TPM2, TPP2, TRA2A, TRAF1, TRAF3IP3, TRAFD1, TRAK2, TRAPPC6B, TREML1, TREML2, TRIB1, TRIM21, TRIM24, TRIM25, TRIM4, TRIM56, TRIM6, TRIM68, TRIM7, TRIP12, TRMU, TRPM4, TRPM6, TSC22D4, TSPAN18, TSPAN3, TSPAN31, TSPAN32, TSPYL1, TSPYL4, TTC16, TTC4, TTF2, TTL, TTLL4, TTN, TUBB, TUBB2A, TUBE1, TXLNA, TXNL4B, TXNRD1, TYROBP, UAP1, UBA2, UBAP1, UBAP2L, UBE2D4, UBE2J1, UBE2N, UBE2R2, UBE3B, UBE4A, UBE4B, UBIAD1, UHRF2, UNC13D, UPF2, UPK3B, USF2, USP10, USP16, USP8, UST, VAMP3, VAPA, VCP, VDR, VEZT, VHL, VIPR1, VNN1, VPS16, VPS29, VPS35, VPS37B, VPS4A, WAC, WASF2, WBP2, WBP4, WDR1, WDR25, WDR4, WIPF1, WIPI1, WSB2, XBP1, XKR6, XKR8, XPO6, XRCC2, XRCC6, XRN1, XYLT2, YES1, YIPF1, YIPF3, YOD1, YPEL5, YRDC, YWHAQ, ZBTB17, ZC3HAV1, ZCCHC17, ZCCHC8, ZCCHC9, ZDHHC12, ZDHHC13, ZDHHC17, ZDHHC18, ZFAND3, ZFP36L2, ZFP37, ZFP90, ZFYVE16, ZFYVE27, ZHX3, ZMAT3, ZMYM6, ZNF22, ZNF3, ZNF317, ZNF329, ZNF33A, ZNF341, ZNF346, ZNF394, ZNF395, ZNF438, ZNF502, ZNF532, ZNF580, ZNF585A, ZNF598, ZNF615, ZNF627, ZNF655, ZNF669, ZNF671, ZNF682, ZNF683, ZNF692, ZNF700, ZNF74, ZNFX1, ZSWIM1
Column: 8771129.f3.xlsx-heterogeneity-id_exposure; 8771129.f3.xlsx-pleiotropy-id_exposure; 8771129.f3.xlsx-pleiotropy-exposure

Genes (1255): ABCA5, ABCB1, ABCC5, ABCF1, ABHD5, ABHD8, ACAA2, ACADM, ACO1, ACSL1, ACSL5, ACTN1, ACVR1B, ADA, ADAR, ADARB2, ADD3, ADK, ADPGK, ADRB2, AEBP2, AFG3L2, AGA, AGPAT2, AGTPBP1, AHCYL1, AKR1B1, AKR1C4, AKR7A2, ALCAM, ALDH18A1, ALDH3A2, ALDH9A1, ALDOC, ALG9, ALKBH5, ALPK1, ALPL, ANK3, ANKRD9, ANPEP, ANXA11, ANXA2, AP1B1, AP1S1, AP2A2, AP2B1, AP2M1, AP4M1, APBA2, APOBEC3F, APOBEC3G, AQP10, ARF3, ARFGEF1, ARHGAP11A, ARHGAP17, ARHGAP21, ARHGAP26, ARHGAP9, ARHGEF11, ARHGEF18, ARHGEF3, ARID1A, ARID3A, ARL1, ARL16, ARMC6, ARRB2, ASCC1, ASGR2, ASPH, ASTE1, ATF1, ATF5, ATG10, ATG16L2, ATG9A, ATP11B, ATP1B1, ATP6V0A1, ATP6V0B, ATP6V0E1, ATP6V1C1, ATP8B2, ATXN10, AUTS2, AVEN, AXIN2, B3GNT5, BAG1, BASP1, BAZ1A, BAZ2B, BCAP29, BCAS4, BCL10, BCL2A1, BCL7B, BCL9, BICD2, BIRC2, BLCAP, BLVRA, BMP6, BNIP2, BRD2, BRD7, BRD9, BRI3, BSG, BST1, BTBD1, BTBD10, BTBD6, BTBD7, C1QC, C3, CAB39, CACNA1E, CACNA2D2, CACNB3, CACYBP, CALM1, CAMK2D, CAMTA2, CANT1, CANX, CAPN12, CAPZA2, CARD11, CBL, CBLB, CBLL1, CBS, CBX6, CBY1, CCDC57, CCL28, CCNC, CCND1, CCPG1, CCR7, CCT4, CD160, CD1E, CD200R1, CD247, CD300A, CD3D, CD3G, CD59, CD6, CD69, CD7, CD81, CD83, CD86, CD8A, CD96, CDA, CDC16, CDC34, CDC37, CDC42SE1, CDC50B, CDIPT, CDK9, CDKN1B, CDKN1C, CDKN2B, CDKN2D, CDS2, CDV3, CENPB, CEP63, CETP, CFL1, CHD4, CHD7, CHN1, CHRNA10, CIAO1, CIB1, CIRBP, CKAP2, CKAP4, CLCN3, CLDND2, CLEC1A, CLEC4D, CLIC3, CLIC4, CLIP2, CLK4, CLN6, CLTB, CNDP2, CNIH2, CNN3, CNOT2, CNOT3, COL9A2, COLQ, COMT, COPA, COPE, COPS6, COPS7A, COPS8, CORO1C, CORO7, COTL1, COX10, CPA3, CPNE5, CRAT, CRBN, CREB5, CRLF3, CRTAP, CRTC2, CRYZ, CSE1L, CSF1R, CSF3R, CSNK1E, CTDP1, CTH, CTLA4, CTSD, CTSK, CTSO, CTSW, CUL1, CWF19L1, CX3CR1, CXCR4, CXCR6, CXXC5, CYB5R1, CYB5R2, CYB5R4, CYBA, CYFIP2, CYP27A1, CYP4F3, CYTL1, DAAM1, DAP, DAPK1, DBR1, DCK, DCP2, DCTN2, DCTN4, DDHD2, DDIT4, DDX19B, DENND3, DENR, DET1, DEXI, DFFA, DGAT1, DGCR2, DHRS3, DHTKD1, DHX15, DIP2B, DISP1, DMAP1, DNAJA3, DNAJC3, DNAJC5, DNAJC8, DNM2, DNM3, DNMT1, DNTT, DOCK2, DOCK8, DOCK9, DPP7, DPYSL2, DPYSL4, DSC2, DTWD2, DUSP10, DUSP19, DYNC1I2, DYNLL2, DYRK2, E2F3, EAF2, ECHDC2, ECSIT, EDEM1, EDEM3, EEF1A1, EHD1, EI24, EID3, EIF2AK4, EIF4EBP2, EIF4H, ELK4, ELOF1, ELP3, EMP1, EMP3, ENO1, ENPP4, ENPP5, ENSA, ENTPD1, EOMES, EPHB1, EPHX2, ERCC1, ERCC5, ERGIC2, ETS1, EVI5L, EVL, EXOC1, EXOC6, EXOSC1, EXOSC10, EXOSC2, EXOSC6, F13A1, F2RL3, FAM111A, FAM3B, FAM3C, FAM43A, FAM8A1, FANCE, FASLG, FASN, FASTKD3, FBL, FBLN5, FBXO21, FBXO3, FBXO32, FBXO38, FCAR, FCGR1A, FCHO1, FCHO2, FCRL3, FEM1C, FEZ1, FHOD1, FIS1, FKBP11, FLII, FLOT1, FNDC3A, FOLR3, FRY, FSTL4, FUCA2, FURIN, FYN, GAA, GALNT12, GALNT3, GALNT6, GALT, GAPVD1, GATA3, GBA2, GCA, GCH1, GEMIN4, GFOD1, GFRA2, GGA1, GGT1, GHITM, GIMAP1, GIMAP4, GIMAP6, GLCCI1, GLG1, GLO1, GLRX5, GLUD1, GM2A, GMCL1, GMDS, GMIP, GMPR2, GNA13, GNAI3, GNB2, GNB4, GNG11, GNLY, GNMT, GNPDA1, GNPDA2, GOLGA1, GORASP1, GORASP2, GP6, GPBP1, GPR162, GPR18, GPR68, GRINA, GRK6, GTF2H3, GTF3C5, GTPBP3, GTPBP4, GZMA, GZMB, GZMH, GZMK, GZMM, HAL, HARS2, HBZ, HEATR1, HECA, HECTD1, HECW2, HERC4, HGD, HIBADH, HIC2, HIF1AN, HIGD2A, HK3, HLA-DMA, HLA-DMB, HLA-DPA1, HLA-DPB1, HLA-DQA1, HLA-DQA2, HLA-DQB1, HLA-DRA, HLA-F, HMG20A, HMGN1, HMGN4, HOMER3, HOXB2, HOXB4, HOXC4, HPS3, HPS6, HSD17B12, HSD3B7, HSDL2, HSF2, HSPA5, HTATIP2, ICA1, ICAM2, ICMT, ICOS, ID2, IDH3B, IDI1, IER5, IFRD1, IFT38, IGF2BP3, IGSF6, IK, IKBKB, IKZF3, IL12RB1, IL21R, IL23R, IL2RA, IL2RB, IL32, IL4R, ING2, ING3, INPP4B, INPP5A, INVS, IQCK, IQSEC1, IRAK2, ITCH, ITGAX, ITGB3, ITGB7, ITPK1, ITPR3, IVNS1ABP, JAK2, KBTBD3, KBTBD7, KCNA3, KCNE3, KCNJ15, KCNK6, KCTD2, KIAA0513, KIAA0753, KIDINS220, KIF1B, KIF27, KIF5C, KIFAP3, KIR2DL3, KLF10, KLHDC8B, KLHL22, KLHL3, KLRB1, KLRD1, KLRF1, KLRG1, KPNA4, KPNA6, KRIT1, LAG3, LAIR2, LAPTM5, LAT2, LBH, LBR, LCMT1, LDHA, LDLRAP1, LEFTY1, LEMD2, LETMD1, LFNG, LGR6, LHFPL2, LILRA5, LIMS2, LIN7A, LIPT1, LITAF, LLGL1, LOXL4, LPGAT1, LPIN1, LPXN, LRFN3, LRIG1, LRRC8A, LRRFIP1, LRRK2, LSM10, LSM2, LSP1, LST1, LTA, LTB, LUZP1, LY9, LY96, LYAR, LYPLA2, LYST, M6PR, MAF1, MAFF, MAK, MAN1C1, MAN2A2, MAN2B1, MAN2B2, MAP1LC3A, MAP1LC3B, MAP2K4, MAP3K11, MAP3K12, MAP3K2, MAP3K8, MAP4K4, MAPK7, MAPK8IP1, MAPKAPK2, MAPRE1, MARK2, MAT2B, MATK, MBD6, MBNL1, MBOAT1, MBOAT2, MCM3, MCOLN1, MCOLN2, MCPH1, MEFV, MEGF9, METTL9, MFGE8, MFN2, MGAM, MGAT2, MGRN1, MICAL1, MICAL2, MIF4GD, MKLN1, MKNK1, MKRN3, MLF2, MLLT10, MMD, MOAP1, MOCS2, MON1B, MRPL19, MRPL37, MRPS30, MRPS6, MS4A2, MS4A7, MSH3, MTA2, MTF1, MTFMT, MTMR3, MTMR4, MTO1, MTPN, MTSS1, MVP, MXD1, MYO1E, MYO1F, MYO5A, MYO9B, NAALADL1, NANS, NARF, NAT10, NBN, NBPF3, NCALD, NCF2, NCF4, NCK1, NCOA7, NCR1, NDEL1, NDRG1, NDST2, NDUFA12, NEDD1, NELL2, NEU1, NFE2L2, NFE2L3, NFIB, NFKB1, NFKBIE, NFRKB, NFYA, NIN, NIP7, NIPSNAP1, NKG7, NLRP1, NME7, NMUR1, NOL8, NPC1, NPL, NPLOC4, NR1H3, NRBP1, NRGN, NSUN4, NT5C, NT5C2, NT5M, NUBP1, NUCB1, NUMB, NUP107, NUP214, NUP35, NUP54, NUP62, NUP88, NXT1, OCIAD2, ODC1, OGFR, OGG1, OPN3, OS9, OSBPL11, OSBPL2, OSBPL5, OSBPL8, OSCAR, P2RX1, PACSIN1, PAFAH2, PAICS, PAK1, PAK4, PAN3, PANX2, PAPOLA, PARG, PARN, PARP1, PARP6, PARVB, PARVG, PAXIP1, PCCA, PCMTD1, PCNP, PCTP, PDCD6, PDE5A, PDE8A, PDE9A, PDGFA, PDHB, PDLIM7, PDZD8, PEA15, PELI2, PEPD, PEX16, PEX5, PEX7, PFKFB2, PFKFB3, PGD, PGS1, PHACTR2, PHACTR4, PHC2, PHF11, PHF2, PHF20L1, PHF21A, PHIP, PHTF1, PIGC, PIK3R1, PILRA, PINK1, PIP5K1B, PJA2, PLAA, PLAC8, PLAU, PLCB2, PLCH2, PLD3, PLEKHA3, PLEKHO1, PLXDC2, PMM1, PMM2, PMPCB, PNPLA8, PNPO, PODN, POGK, POLA2, POLB, POLE3, POLM, POLR2A, POM121, PPARG, PPFIA1, PPIA, PPIF, PPIG, PPIL2, PPIL3, PPM1G, PPM1M, PPP1R16B, PPP1R3D, PPP2R2B, PPP2R5A, PPP2R5E, PPP3R1, PPP4R1, PRAM1, PRCP, PRDM4, PRDX3, PRDX5, PREX1, PRKCH, PRKCQ, PRKD2, PRMT5, PRNP, PROS1, PRPF4, PRPSAP1, PRR13, PSENEN, PSMB7, PSMD13, PSPC1, PTCD2, PTGDR, PTGDS, PTGER2, PTGFRN, PTGS1, PTK2B, PTP4A1, PTPN4, PTPRCAP, PTPRE, PTPRM, PUM1, PURB, PUS1, PUS7L, PYGL, PYHIN1, QPCT, QRSL1, RAB11FIP3, RAB11FIP5, RAB18, RAB24, RAB27A, RAB32, RAB33B, RAB37, RABAC1, RABGEF1, RAD17, RAD23A, RALB, RALBP1, RALGDS, RAN, RANBP3, RAPH1, RAPSN, RASD1, RASGRP1, RASSF2, RASSF7, RBCK1, RBM25, RBM38, RBM7, RBP7, RCE1, RCN2, RCSD1, RECK, RER1, RERE, REV1, RFC5, RFFL, RFXANK, RGMA, RGS2, RHEB, RHOBTB1, RHOBTB3, RHOC, RHOT1, RIMS3, RIN1, RIN3, RIOK1, RMI1, RNASEH1, RNASEL, RNF10, RNF126, RNF130, RNF141, RNF149, RNF24, RNF4, RNF40, RNF41, ROCK2, RORA, RPA2, RPL22, RPL27A, RPL3, RPL30, RPLP2, RPS16, RPS25, RPS29, RPS5, RPUSD2, RPUSD3, RRAGA, RRAGD, RRAS2, RSPRY1, RTN2, RTN3, RUFY1, RUNX3, RXRA, RYR1, S100A10, S100A12, S100A8, SAE1, SAFB, SAMD3, SAMM50, SASH1, SAXO6, SBK1, SCN9A, SCNN1A, SCRN1, SDF4, SDHA, SEC14L1, SEC22C, SELP, SELPLG, SEMA4A, SEMA4D, SENP2, SENP6, SERINC1, SERPINB1, SERPINE2, SERTAD2, SETBP1, SF3A3, SF3B3, SH2D1B, SH2D2A, SH3BP4, SH3BP5L, SIN3A, SIPA1, SIPA1L2, SIRPB1, SIRPG, SIRT4, SKAP1, SKAP2, SLAMF1, SLAMF6, SLBP, SLC12A2, SLC12A6, SLC12A9, SLC22A1, SLC24A3, SLC25A22, SLC25A28, SLC25A3, SLC27A3, SLC2A1, SLC2A4RG, SLC2A8, SLC35F2, SLC35H1, SLC36A1, SLC38A6, SLC3A2, SLC40A1, SLC41A3, SLC45A3, SLC45A4, SLC6A13, SLC6A6, SLC6A9, SLC9A8, SLK, SLMAP, SLU7, SMAD7, SMARCD3, SMG7, SMPD2, SNAI3, SNAPC2, SNAPC5, SNIP1, SNRK, SNRPB, SNRPB2, SNX1, SNX13, SNX15, SOCS2, SON, SP3, SPAST, SPCS2, SPHK2, SPI1, SPOCK2, SPRY2, SQSTM1, SRF, SRP9, SRPK1, SS18L1, ST3GAL4, ST3GAL6, ST6GALNAC3, ST6GALNAC4, ST8SIA1, ST8SIA4, STAMBP, STAT4, STAT5A, STK3, STK39, STK40, STRN3, STX10, STXBP2, STXBP5, SUCLG1, SUCLG2, SUGT1, SULT1A1, SULT1A2, SUPT4H1, SUPV3L1, SURF1, SUSD1, SVIL, SYK, SYNJ1, SYPL1, SYT11, SYTL2, TACC3, TAF1A, TAF1B, TAPBP, TAPBPL, TBC1D10A, TBC1D14, TBC1D20, TBXAS1, TCFL5, TCIRG1, TCTA, TDP1, TEAD2, TES, TESK2, TGFA, TGFBR3, TGFBRAP1, TGIF1, THBD, THOC5, TIGD5, TIMP2, TIPE1, TJP2, TKT, TLE2, TLE3, TLE4, TLK1, TLR1, TLR4, TLR5, TLR6, TM2D1, TM2D2, TM7SF2, TM9SF1, TMCC3, TMED10, TMED3, TMED4, TMEM126B, TMEM14A, TMEM17, TMEM41A, TMEM45B, TMEM62, TMEM79, TMEM87A, TMEM88, TMOD3, TMPO, TNFAIP2, TNFAIP8, TNFRSF10B, TNFRSF18, TNFRSF1A, TNIP1, TNIP3, TOB1, TOLLIP, TOMM22, TOMM34, TOPORS, TOR1A, TOR1B, TOR2A, TOX, TP53BP2, TP53I11, TP53I3, TP53INP1, TPM2, TPP2, TRA2A, TRAF1, TRAF3IP3, TRAFD1, TRAK2, TRAPPC6B, TREML2, TRIB1, TRIM21, TRIM24, TRIM25, TRIM4, TRIM56, TRIM6, TRIM68, TRIM7, TRIP12, TRPM4, TRPM6, TSC22D4, TSPAN18, TSPAN3, TSPAN31, TSPAN32, TSPYL1, TSPYL4, TTC16, TTC4, TTF2, TTL, TTLL4, TTN, TUBB, TUBB2A, TUBE1, TXNL4B, TXNRD1, TYROBP, UAP1, UBAP1, UBAP2L, UBE2D4, UBE2J1, UBE2N, UBE2R2, UBE3B, UBE4A, UBE4B, UBIAD1, UNC13D, UPF2, UPK3B, USF2, USP10, USP16, USP8, UST, VAMP3, VAPA, VCP, VDR, VEZT, VHL, VIPR1, VNN1, VPS16, VPS29, VPS37B, VPS4A, WAC, WBP2, WBP4, WDR1, WDR25, WDR4, WIPF1, WIPI1, WSB2, XBP1, XKR6, XKR8, XPO6, XRCC2, XRN1, XYLT2, YES1, YIPF1, YIPF3, YRDC, YWHAQ, ZBTB17, ZC3HAV1, ZCCHC17, ZCCHC8, ZCCHC9, ZDHHC12, ZDHHC13, ZDHHC17, ZDHHC18, ZFAND3, ZFP36L2, ZFP37, ZFP90, ZFYVE27, ZMAT3, ZNF22, ZNF3, ZNF317, ZNF329, ZNF33A, ZNF341, ZNF395, ZNF438, ZNF502, ZNF532, ZNF585A, ZNF598, ZNF615, ZNF627, ZNF669, ZNF671, ZNF682, ZNF683, ZNF692, ZNF74, ZNFX1, ZSWIM1
Column: 8771129.f4.xlsx-MRresult-id_exposure

Genes (1256): ABCA5, ABCB1, ABCC5, ABCF1, ABHD5, ABHD8, ACAA2, ACADM, ACO1, ACSL1, ACSL5, ACTN1, ACVR1B, ADA, ADAR, ADARB2, ADD3, ADK, ADPGK, ADRB2, AEBP2, AFG3L2, AGA, AGPAT2, AGTPBP1, AHCYL1, AKR1B1, AKR1C4, AKR7A2, ALCAM, ALDH18A1, ALDH3A2, ALDH9A1, ALDOC, ALG9, ALKBH5, ALPK1, ALPL, ANK3, ANKRD9, ANPEP, ANXA11, ANXA2, AP1B1, AP1S1, AP2A2, AP2B1, AP2M1, AP4M1, APBA2, APOBEC3F, APOBEC3G, AQP10, ARF3, ARFGEF1, ARHGAP11A, ARHGAP17, ARHGAP21, ARHGAP26, ARHGAP9, ARHGEF11, ARHGEF18, ARHGEF3, ARID1A, ARID3A, ARL1, ARL16, ARMC6, ARRB2, ASCC1, ASGR2, ASPH, ASTE1, ATF1, ATF5, ATG10, ATG16L2, ATG9A, ATP11B, ATP1B1, ATP6V0A1, ATP6V0B, ATP6V0E1, ATP6V1C1, ATP8B2, ATXN10, AUTS2, AVEN, AXIN2, B3GNT5, BAG1, BASP1, BAZ1A, BAZ2B, BCAP29, BCAS4, BCL10, BCL2A1, BCL7B, BCL9, BICD2, BIRC2, BLCAP, BLVRA, BMP6, BNIP2, BRD2, BRD7, BRD9, BRI3, BSG, BST1, BTBD1, BTBD10, BTBD6, BTBD7, C1QC, C3, CAB39, CACNA1E, CACNA2D2, CACNB3, CACYBP, CALM1, CAMK2D, CAMTA2, CANT1, CANX, CAPN12, CAPZA2, CARD11, CBL, CBLB, CBLL1, CBS, CBX6, CBY1, CCDC57, CCL28, CCNC, CCND1, CCPG1, CCR7, CCT4, CD160, CD1E, CD200R1, CD247, CD300A, CD3D, CD3G, CD59, CD6, CD69, CD7, CD81, CD83, CD86, CD8A, CD96, CDA, CDC16, CDC34, CDC37, CDC42SE1, CDC50B, CDIPT, CDK9, CDKN1B, CDKN1C, CDKN2B, CDKN2D, CDS2, CDV3, CENPB, CEP63, CETP, CFL1, CHD4, CHD7, CHN1, CHRNA10, CIAO1, CIB1, CIRBP, CKAP2, CKAP4, CLCN3, CLDND2, CLEC1A, CLEC4D, CLIC3, CLIC4, CLIP2, CLK4, CLN6, CLTB, CNDP2, CNIH2, CNN3, CNOT2, CNOT3, COL9A2, COLQ, COMT, COPA, COPE, COPS6, COPS7A, COPS8, CORO1C, CORO7, COTL1, COX10, CPA3, CPNE5, CRAT, CRBN, CREB5, CRLF3, CRTAP, CRTC2, CRYZ, CSE1L, CSF1R, CSF3R, CSNK1E, CTDP1, CTH, CTLA4, CTSD, CTSK, CTSO, CTSW, CUL1, CWF19L1, CX3CR1, CXCR4, CXCR6, CXXC5, CYB5R1, CYB5R2, CYB5R4, CYBA, CYFIP2, CYP27A1, CYP4F3, CYTL1, DAAM1, DAP, DAPK1, DBR1, DCK, DCP2, DCTN2, DCTN4, DDHD2, DDIT4, DDX19B, DENND3, DENR, DET1, DEXI, DFFA, DGAT1, DGCR2, DHRS3, DHTKD1, DHX15, DIP2B, DISP1, DMAP1, DNAJA3, DNAJC3, DNAJC5, DNAJC8, DNM2, DNM3, DNMT1, DNTT, DOCK2, DOCK8, DOCK9, DPP7, DPYSL2, DPYSL4, DSC2, DTWD2, DUSP10, DUSP19, DYNC1I2, DYNLL2, DYRK2, E2F3, EAF2, ECHDC2, ECSIT, EDEM1, EDEM3, EEF1A1, EHD1, EI24, EID3, EIF2AK4, EIF4EBP2, EIF4H, ELK4, ELOF1, ELP3, EMP1, EMP3, ENO1, ENPP4, ENPP5, ENSA, ENTPD1, EOMES, EPHB1, EPHX2, ERCC1, ERCC5, ERGIC2, ETS1, EVI5L, EVL, EXOC1, EXOC6, EXOSC1, EXOSC10, EXOSC2, EXOSC6, F13A1, F2RL3, FAM111A, FAM3B, FAM3C, FAM43A, FAM8A1, FANCE, FASLG, FASN, FASTKD3, FBL, FBLN5, FBXO21, FBXO3, FBXO32, FBXO38, FCAR, FCGR1A, FCHO1, FCHO2, FCRL3, FEM1C, FEZ1, FHOD1, FIS1, FKBP11, FLII, FLOT1, FNDC3A, FOLR3, FRY, FSTL4, FUCA2, FURIN, FYN, GAA, GALNT12, GALNT3, GALNT6, GALT, GAPVD1, GATA3, GBA2, GCA, GCH1, GEMIN4, GFOD1, GFRA2, GGA1, GGT1, GHITM, GIMAP1, GIMAP4, GIMAP6, GLCCI1, GLG1, GLO1, GLRX5, GLUD1, GM2A, GMCL1, GMDS, GMIP, GMPR2, GNA13, GNAI3, GNB2, GNB4, GNG11, GNLY, GNMT, GNPDA1, GNPDA2, GOLGA1, GORASP1, GORASP2, GP6, GPBP1, GPR162, GPR18, GPR68, GRINA, GRK6, GTF2H3, GTF3C5, GTPBP3, GTPBP4, GZMA, GZMB, GZMH, GZMK, GZMM, HAL, HARS2, HBZ, HEATR1, HECA, HECTD1, HECW2, HERC4, HGD, HIBADH, HIC2, HIF1AN, HIGD2A, HK3, HLA-DMA, HLA-DMB, HLA-DPA1, HLA-DPB1, HLA-DQA1, HLA-DQB1, HLA-DRA, HLA-F, HMG20A, HMGN1, HMGN4, HOMER3, HOXB2, HOXB4, HOXC4, HPS3, HPS6, HSD17B12, HSD3B7, HSDL2, HSF2, HSPA5, HTATIP2, ICA1, ICAM2, ICMT, ICOS, ID2, IDH3B, IDI1, IER5, IFRD1, IFT38, IGF2BP3, IGSF6, IK, IKBKB, IKZF3, IL12RB1, IL21R, IL23R, IL2RA, IL2RB, IL32, IL4R, ING2, ING3, INPP4B, INPP5A, INVS, IQCK, IQSEC1, IRAK2, ITCH, ITGAX, ITGB3, ITGB7, ITPK1, ITPR3, IVNS1ABP, JAK2, KBTBD3, KBTBD7, KCNA3, KCNE3, KCNJ15, KCNK6, KCTD2, KIAA0513, KIAA0753, KIDINS220, KIF1B, KIF27, KIF5C, KIFAP3, KIR2DL3, KLF10, KLHDC8B, KLHL22, KLHL3, KLRB1, KLRD1, KLRF1, KLRG1, KPNA4, KPNA6, KRIT1, LAG3, LAIR2, LAPTM5, LAT2, LBH, LBR, LCMT1, LDHA, LDLRAP1, LEFTY1, LEMD2, LETMD1, LFNG, LGR6, LHFPL2, LILRA5, LIMS2, LIN7A, LIPT1, LITAF, LLGL1, LOXL4, LPGAT1, LPIN1, LPXN, LRFN3, LRIG1, LRRC8A, LRRFIP1, LRRK2, LSM10, LSM2, LSP1, LST1, LTA, LTB, LUZP1, LY9, LY96, LYAR, LYPLA2, LYST, M6PR, MAF1, MAFF, MAK, MAN1C1, MAN2A2, MAN2B1, MAN2B2, MAP1LC3A, MAP1LC3B, MAP2K4, MAP3K11, MAP3K12, MAP3K2, MAP3K8, MAP4K4, MAPK7, MAPK8IP1, MAPKAPK2, MAPRE1, MARK2, MAT2B, MATK, MBD6, MBNL1, MBOAT1, MBOAT2, MCM3, MCOLN1, MCOLN2, MCPH1, MEFV, MEGF9, METTL9, MFGE8, MFN2, MGAM, MGAT2, MGRN1, MICAL1, MICAL2, MIF4GD, MKLN1, MKNK1, MKRN3, MLF2, MLLT10, MMD, MOAP1, MOCS2, MON1B, MRPL19, MRPL37, MRPS30, MRPS6, MS4A2, MS4A7, MSH3, MTA2, MTF1, MTFMT, MTMR3, MTMR4, MTO1, MTPN, MTSS1, MVP, MXD1, MYO1E, MYO1F, MYO5A, MYO9B, NAALADL1, NANS, NARF, NAT10, NBN, NBPF3, NCALD, NCF2, NCF4, NCK1, NCOA7, NCR1, NDEL1, NDRG1, NDST2, NDUFA12, NEDD1, NELL2, NEU1, NFE2L2, NFE2L3, NFIB, NFKB1, NFKBIE, NFRKB, NFYA, NIN, NIP7, NIPSNAP1, NKG7, NLRP1, NME7, NMUR1, NOL8, NPC1, NPL, NPLOC4, NR1H3, NRBP1, NRGN, NSUN4, NT5C, NT5C2, NT5M, NUBP1, NUCB1, NUMB, NUP107, NUP214, NUP35, NUP54, NUP62, NUP88, NXT1, OCIAD2, ODC1, OGFR, OGG1, OPN3, OS9, OSBPL11, OSBPL2, OSBPL5, OSBPL8, OSCAR, P2RX1, PACSIN1, PAFAH2, PAICS, PAK1, PAK4, PAN3, PANX2, PAPOLA, PARG, PARN, PARP1, PARP6, PARVB, PARVG, PAXIP1, PCCA, PCMTD1, PCNP, PCTP, PDCD6, PDE5A, PDE8A, PDE9A, PDGFA, PDHB, PDLIM7, PDZD8, PEA15, PELI2, PEPD, PEX16, PEX5, PEX7, PFKFB2, PFKFB3, PGD, PGS1, PHACTR2, PHACTR4, PHC2, PHF11, PHF2, PHF20L1, PHF21A, PHIP, PHTF1, PIGC, PIK3R1, PILRA, PINK1, PIP5K1B, PJA2, PLAA, PLAC8, PLAU, PLCB2, PLCH2, PLD3, PLEKHA3, PLEKHO1, PLXDC2, PMM1, PMM2, PMPCB, PNPLA8, PNPO, PODN, POGK, POLA2, POLB, POLE3, POLM, POLR2A, POM121, PPARG, PPFIA1, PPIA, PPIF, PPIG, PPIL2, PPIL3, PPM1G, PPM1M, PPP1R16B, PPP1R3D, PPP2R2B, PPP2R5A, PPP2R5E, PPP3R1, PPP4R1, PRAM1, PRCP, PRDM4, PRDX3, PRDX5, PREX1, PRKCH, PRKCQ, PRKD2, PRMT5, PRNP, PROS1, PRPF4, PRPSAP1, PRR13, PSENEN, PSMB7, PSMD13, PSPC1, PTCD2, PTGDR, PTGDS, PTGER2, PTGFRN, PTGS1, PTK2B, PTP4A1, PTPN4, PTPRCAP, PTPRE, PTPRM, PUM1, PURB, PUS1, PUS7L, PYGL, PYHIN1, QPCT, QRSL1, RAB11FIP3, RAB11FIP5, RAB18, RAB24, RAB27A, RAB32, RAB33B, RAB37, RABAC1, RABGEF1, RAD17, RAD23A, RALB, RALBP1, RALGDS, RAN, RANBP3, RAPH1, RAPSN, RASD1, RASGRP1, RASSF2, RASSF7, RBCK1, RBM25, RBM38, RBM7, RBP7, RCE1, RCN2, RCSD1, RECK, RER1, RERE, REV1, RFC5, RFFL, RFXANK, RGMA, RGS2, RHEB, RHOBTB1, RHOBTB3, RHOC, RHOT1, RIMS3, RIN1, RIN3, RIOK1, RMI1, RNASEH1, RNASEL, RNF10, RNF126, RNF130, RNF141, RNF149, RNF24, RNF4, RNF40, RNF41, ROCK2, RORA, RPA2, RPL22, RPL27A, RPL3, RPL30, RPLP2, RPS16, RPS25, RPS29, RPS5, RPUSD2, RPUSD3, RRAGA, RRAGD, RRAS2, RSPRY1, RTN2, RTN3, RUFY1, RUNX3, RXRA, RYR1, S100A10, S100A12, S100A8, SAE1, SAFB, SAMD3, SAMM50, SASH1, SAXO6, SBK1, SCN9A, SCNN1A, SCRN1, SDF4, SDHA, SEC14L1, SEC22C, SELP, SELPLG, SEMA4A, SEMA4D, SENP2, SENP6, SERINC1, SERPINB1, SERPINE2, SERTAD2, SETBP1, SF3A3, SF3B3, SH2D1B, SH2D2A, SH3BP4, SH3BP5L, SIN3A, SIPA1, SIPA1L2, SIRPB1, SIRPG, SIRT4, SKAP1, SKAP2, SLAMF1, SLAMF6, SLBP, SLC12A2, SLC12A6, SLC12A9, SLC22A1, SLC24A3, SLC25A22, SLC25A28, SLC25A3, SLC27A3, SLC2A1, SLC2A4RG, SLC2A8, SLC35F2, SLC35H1, SLC36A1, SLC38A6, SLC3A2, SLC40A1, SLC41A3, SLC45A3, SLC45A4, SLC6A13, SLC6A6, SLC6A9, SLC9A8, SLK, SLMAP, SLU7, SMAD7, SMARCD3, SMG7, SMPD2, SNAI3, SNAPC2, SNAPC5, SNIP1, SNRK, SNRPB, SNRPB2, SNX1, SNX13, SNX15, SOCS2, SON, SP3, SPAST, SPCS2, SPHK2, SPI1, SPOCK2, SPRY2, SQSTM1, SRF, SRP9, SRPK1, SS18L1, ST3GAL4, ST3GAL6, ST6GALNAC3, ST6GALNAC4, ST8SIA1, ST8SIA4, STAMBP, STAT4, STAT5A, STK3, STK39, STK40, STRN3, STX10, STXBP2, STXBP5, SUCLG1, SUCLG2, SUGT1, SULT1A1, SULT1A2, SUPT4H1, SUPV3L1, SURF1, SUSD1, SVIL, SYK, SYNJ1, SYPL1, SYT11, SYTL2, TACC3, TAF1A, TAF1B, TAPBP, TAPBPL, TARP, TBC1D10A, TBC1D14, TBC1D20, TBC1D7, TBXAS1, TCFL5, TCIRG1, TCTA, TDP1, TEAD2, TES, TESK2, TGFA, TGFBR3, TGFBRAP1, TGIF1, THBD, THOC5, TIGD5, TIMP2, TIPE1, TJP2, TKT, TLE2, TLE3, TLE4, TLK1, TLR1, TLR4, TLR5, TLR6, TM2D1, TM2D2, TM7SF2, TM9SF1, TMCC3, TMED10, TMED3, TMED4, TMEM126B, TMEM14A, TMEM17, TMEM41A, TMEM45B, TMEM62, TMEM79, TMEM87A, TMEM88, TMOD3, TMPO, TNFAIP2, TNFAIP8, TNFRSF10B, TNFRSF18, TNFRSF1A, TNIP1, TNIP3, TOB1, TOLLIP, TOMM22, TOMM34, TOPORS, TOR1A, TOR1B, TOR2A, TOX, TP53BP2, TP53I11, TP53I3, TP53INP1, TPM2, TPP2, TRA2A, TRAF1, TRAF3IP3, TRAFD1, TRAK2, TRAPPC6B, TREML2, TRIB1, TRIM21, TRIM24, TRIM25, TRIM4, TRIM56, TRIM6, TRIM68, TRIM7, TRIP12, TRPM4, TRPM6, TSC22D4, TSPAN18, TSPAN3, TSPAN31, TSPAN32, TSPYL1, TSPYL4, TTC16, TTC4, TTF2, TTL, TTLL4, TTN, TUBB, TUBB2A, TUBE1, TXNL4B, TXNRD1, TYROBP, UAP1, UBAP1, UBAP2L, UBE2D4, UBE2J1, UBE2N, UBE2R2, UBE3B, UBE4A, UBE4B, UBIAD1, UNC13D, UPF2, UPK3B, USF2, USP10, USP16, USP8, UST, VAMP3, VAPA, VCP, VDR, VEZT, VHL, VIPR1, VNN1, VPS16, VPS29, VPS37B, VPS4A, WAC, WBP2, WBP4, WDR1, WDR25, WDR4, WIPF1, WIPI1, WSB2, XBP1, XKR6, XKR8, XPO6, XRCC2, XRN1, XYLT2, YES1, YIPF1, YIPF3, YRDC, YWHAQ, ZBTB17, ZC3HAV1, ZCCHC17, ZCCHC8, ZCCHC9, ZDHHC12, ZDHHC13, ZDHHC17, ZDHHC18, ZFAND3, ZFP36L2, ZFP37, ZFP90, ZFYVE27, ZMAT3, ZNF22, ZNF3, ZNF317, ZNF329, ZNF33A, ZNF341, ZNF395, ZNF438, ZNF502, ZNF532, ZNF585A, ZNF598, ZNF615, ZNF627, ZNF669, ZNF671, ZNF682, ZNF683, ZNF692, ZNF74, ZNFX1, ZSWIM1
Column: 8771129.f4.xlsx-MRresult-exposure

Paper: PMC12356670 (part 2 of 3)
